Source: Rummagene, which extracts columns of genes from supplementary tables. Genes are given as human symbols even where the study used another organism, and not in the table's order.

Genes (10): C4BPA CXCL1 CXCL8 HAND2 HPRT1 IFNG IL15 MMP10 TNC VEGFB
Column: diagnostics-14-01967.nxml-Table_2-Gene

Paper: PMC11394423
